Paper: PMC12247441
Gene lists read by software from the paper's tables and supplementary files (Rummagene). Names were converted to human gene symbols, whatever the organism studied; row order is not kept.

Column: 12967_2025_Article_6817.nxml-Table_2-Target
Genes (18): CCL28, EVL, HHLA2, IRF4, MDM2, NABP1, NET1, NLRP3, PLOD2, PTEN, RNF183, RUNX1, SAA2, SIK2, SP1, SQSTM1, TIMP2, ZNF677
